Source: Rummagene, which extracts columns of genes from supplementary tables. Genes are given as human symbols even where the study used another organism, and not in the table's order.

Genes (6): CCR4, CD4, CD8A, CXCR3, IL7R, PTPRC
Column: 13048_2025_1638_MOESM5_ESM.docx-0-Marker

Paper: PMC11900192
